Paper: PMC7275784
Gene lists read by software from the paper's tables and supplementary files (Rummagene). Names were converted to human gene symbols, whatever the organism studied; row order is not kept.

Column: oncotarget-11-2074-s002.docx-0-Gene_Name
Caption: proteins that were phosphorylated in the control or untreated GSC D317 (Figure 2B and **Supplementary Table 1**)
Genes (236): ABL1, ACACA, ACTB, ACVRL1, ADAR, AKT1, AKT1S1, ANXA1, ANXA7, AR, ARAF, ARID1A, ATG3, ATG7, ATM, ATR, AXL, BAD, BAK1, BAP1, BAX, BBC3, BCL2, BCL2A1, BCL2L1, BCL2L11, BECN1, BID, BIRC2, BRAF, BRD4, CASP3, CASP7, CASP8, CAV1, CCNB1, CCND1, CCNE1, CD274, CD276, CD44, CDC25C, CDH1, CDH2, CDH3, CDK1, CDKN1A, CDKN1B, CDKN2A, CHEK1, CHEK2, CLDN7, CMC2, COG3, COL6A1, COPS5, CTNNB1, CXCR4, DIABLO, DIRAS3, DPP4, DUSP4, DVL3, E2F1, EEF2, EEF2K, EGFR, EIF4E, EIF4EBP1, EIF4G1, ELK1, ERBB2, ERBB3, ERCC1, ERCC4, ERCC5, ERRFI1, ESR1, ETS1, FASN, FN1, FOSL1, FOXM1, FOXO3, G6PD, GAB2, GAPDH, GATA3, GLS, GLUD1, GYS1, H2AX, H2BW2, H3-4, HES1, HIF1A, HK2, HSBP1, HSPA1A, IGF1R, IGFBP2, IGFBP5, INPP4B, IRF1, IRS1, ITGA2, ITGB1, JAG1, JAK2, JUN, KAT2A, KDR, KIT, L1CAM, LCK, LDHA, MAP2K1, MAP2K2, MAPK14, MAPK3, MAPK8, MAPK9, MAPT, MCL1, MDM2, MET, MIF, MKNK1, MMP2, MSH2, MSH6, MT-CO2, MTOR, MYC, MYH11, MYT1, NAPSA, NDRG1, NDUFB4, NF2, NFKB1, NOTCH1, NOTCH3, NR2F2, NRAS, NRG1, PARK7, PARP1, PCNA, PDCD1, PDCD4, PDGFRB, PDK1, PEA15, PECAM1, PGR, PIK3C2A, PIK3R1, PKM, PLCG2, PLK1, PMS2, PPIF, PREX1, PRKAA1, PRKAR1A, PRKCA, PRKCB, PRKCD, PTEN, PTK2, PTPN11, PXN, PYGM, RAB11A, RAB25, RAD50, RAD51, RAF1, RB1, RBFOX3, RBM15, RHEB, RICTOR, ROCK1, RPA2, RPS6, RPS6KA1, RPS6KB1, RPTOR, SCD, SDHA, SDHB, SERPINE1, SHC1, SLC16A4, SLC1A5, SMAD1, SMAD3, SMAD4, SNAI2, SOD2, SOX2, SRC, SRSF1, STAT3, STAT5A, STMN1, SYK, TFAM, TFRC, TGM2, TIGAR, TP53, TP53BP1, TSC1, TSC2, TTF1, TUBA1A, TWIST1, TYRO3, UBAC1, VDAC1, VHL, VIM, VTCN1, WEE1, XBP1, XIAP, XPA, XRCC1, YAP1, YBX1, YWHAB, YWHAE, YWHAZ
